Paper: PMC11040593
Source: Rummagene, which extracts columns of genes from supplementary tables. Genes are given as human symbols even where the study used another organism, and not in the table's order.

Column: v1.xml-Table_7-Gene
Genes (20): CD70, SH2D1A, UNC13D, RC3H1, HAVCR2, ITK, RASGRP1, LYST, PRF1, AP3B1, RAB27A, CD27, NCKAP1L, SLC7A7, MAGT1, STX11, NLRC4, CTPS1, STXBP2, RHOG

Column: v1.xml-Table_7-Protein
Genes (15): SLC7A7, CDC42, XIAP, NLRC4, MAGT1, UNC13D, RC3H1, RASGRP1, CD27, HAVCR2, ITK, LYST, CTPS1, CD70, NCKAP1L

Column: v1.xml-Table_7-Disease_acronym
Genes (10): FHL3, LYST, MAGT1, FHL2, XIAP, SLC7A7, CD70, STX11, ITK, FHL5
